Paper: PMC12043571
Source: Rummagene, which extracts columns of genes from supplementary tables. Genes are given as human symbols even where the study used another organism, and not in the table's order.

Column: Table1.docx-0-Family
Genes (9): F3 F11 F8 F9 F7 F2 F5 F10 ATP5PF
